Gene lists read by software from the paper's tables and supplementary files (Rummagene). Names were converted to human gene symbols, whatever the organism studied; row order is not kept.

Genes (17): ACTA2 ANPEP COMP DAB2 ELN FOXC2 IGFBP2 MGP MMP1 MYL9 OXTR PRSS2 PTX3 RGS4 SPP1 TAGLN WNT5A
Column: 8833972.f6.docx-0-Supplementary_Table_S6_Selected_features_with_nonzero_coefficients_in_the_LASSO_logistic_regression_model
Caption: Supplementary Table S6: selected features with nonzero coefficients in the LASSO logistic regression model  Click here for additional data file

Genes (25): ARID1A C3orf70 CDKN1A CDKN2A CREBBP ELF3 EP300 FBXW7 FGFR3 FOXQ1 HRAS KDM6A KLF5 NCOR1 PARD3 PIK3CA PSIP1 RB1 RBM10 RHOA RHOB STAG2 TP53 TSC1 ZFP36L1
Column: 8833972.f5.docx-0-Symbol
Caption: Supplementary Table S5: differentially mutated genes based on LN metastasis status  Click here for additional data file

Paper: PMC7656235
